Paper: PMC2551631
Source: Rummagene, which extracts columns of genes from supplementary tables. Genes are given as human symbols even where the study used another organism, and not in the table's order.

Column: 1939.nxml--Gene
Caption: 11 type 2 diabetes candidate genes on the basis of the published literature (see **Table 2**)  Associations of 25 candidate SNPs with percentage decrease in FPG after 8-week gliclazide treatment in type 2 diabetic patients of cohort 1ABCC8Kir6.2 (KCNJ11)ENSAPPARGCAPN10TCF1IRS1GLP1RUCP2PPARGC1AADRB2
Genes (10): ABCC8, ENSA, ADRB2, UCP2, HNF1A, PPARGC1A, GLP1R, IRS1, CAPN10, PPARG
